Source: Rummagene, which extracts columns of genes from supplementary tables. Genes are given as human symbols even where the study used another organism, and not in the table's order.

Genes (12): DMPK FXN TTR LAMP2 GBA1 GLA GAA NF1 IDUA AGL PRKAG2 DMD
Column: biomedicines-13-03062.nxml-Table_7-Main_Gene_s_Involved

Paper: PMC12730691
